Paper: PMC11514218
Gene lists read by software from the paper's tables and supplementary files (Rummagene). Names were converted to human gene symbols, whatever the organism studied; row order is not kept.

Column: 41598_2024_76722_MOESM2_ESM.xlsx-CFRD_vs_Control_Alpha_Cell-Gene_Symbol
Genes (216): A2M, ABTB3, ACOT2, ADA2, ADCY7, ADGRG1, AGT, ALDH1A1, ALDH1B1, AMY1A, APLP2, APOL4, AQP12B, ATP1B1, ATRNL1, BACE1, BHLHA15, BLOC1S6, BRAT1, C1QTNF4, C7, CACNG4, CALM1, CALY, CCND1, CD9, CD99L2, CEACAM19, CENPT, CES4A, CFTR, CHMP5, CIAO1, CLEC5A, CLPSL1, CLTRN, CNKSR3, CNOT9, COL4A1, COL4A2, CRLF1, CSHL1, CST3, CTSZ, CUZD1, CXXC4, DCAF12, DDX5, DNM1L, DPEP1, DUSP1, DUSP6, EDF1, EGR1, EIF3K, ELFN2, ENG, ENKD1, ENOSF1, EPCAM, EPS8L2, ETV1, F10, FAM169A, FAM234A, FANCB, FASTKD4, FBXL6, FGF10, FLYWCH1, FSTL1, GADD45G, GALK2, GAMT, GANAB, GC, GCG, GCLM, GDA, GGTLC1, GNA11, GNE, GNPDA2, GNRH1, GRINA, GSTT1, H2AC19, H2AC6, H2BC5, HLA-E, HNRNPA0, HSP90AA1, HSPA8, ID1, IDS, IFI27, IFI6, IGSF9B, IL4I1, INPP5A, IRS2, ITPRID2, JMJD4, JUND, KCNK16, KCNK4, KIF19, KLF2, KRTCAP2, LAPTM4A, LARP1, LDHC, LGI3, LRTM3, MAB21L4, MAPK1IP1L, MAPK8IP2, MAT2A, MDK, MEIS3, METTL21A, MIMS2, MOB1B, MYO15B, NBEAL2, NDUFA11, NDUFAF5, NME2, NOP53, NPC2, NR4A1, NREP, NUDT18, NUP54, OGFOD1, PCSK1, PCSK1N, PCSK2, PDIA2, PDXDC1, PHAF1, PHF1, PHF21A, PIAS4, PIK3C2B, PILRB, PKIB, PLAT, PLD6, PLEKHG3, PLK2, PLPP1, PLPP3, PLVAP, PLXNB1, PMPCA, POLR1H, POLR2J3, PON3, PPDPF, PPY, PRELP, PRKAB2, PRPF39, PSMB1, PTBP1, PTMS, PTPN5, RABGGTB, RAP1GAP, RASA1, RBMS2, RBP4, RGS1, RHOB, RNF13, SCG5, SCMH1, SDC2, SF3B1, SH3YL1, SHF, SHISAL2B, SLC36A2, SLC39A5, SLC4A4, SLC8A1, SMIM24, SPATA2L, SPI1, SPRY1, STK16, SYCN, SYT13, TBL3, TCIM, TLR2, TM4SF4, TMEM245, TNKS2, TOMM7, TP53I13, TPSAB1, TSC22D3, TTC8, TXNDC17, UQCRB, VIL1, VWA5B2, VWF, YWHAB, ZBTB20, ZBTB45, ZNF580, ZSWIM3, ZSWIM5

Column: 41598_2024_76722_MOESM3_ESM.xlsx-CFRD_vs_Control_Beta_Cell-Gene_Symbol
Genes (270): ABCB9, ABT1, ACSF2, ADA2, ADAMTS2, ADCYAP1, AGAP3, AKT1, AMY1A, AQP12B, ARFGAP3, ARG2, ARHGDIA, ARL16, ARPC5, ATAD3A, ATP1A1, ATP5MG, ATRX, AZGP1, BASP1, BCAM, BCKDHB, BHLHA15, BNIP3, C12orf57, C1QL1, C7, CARF, CD22, CD55, CDH2, CDK5RAP3, CERK, CFTR, CHTF18, CIB1, CIRBP, CIROZ, CLEC18A, CNDP2, CNOT7, CNTNAP4, COL3A1, COX10, CPE, CRLF1, CSNK1A1, CT47A10, CTBP1, CUL5, CUZD1, D2HGDH, DAPK1, DDR1, DDT, DDX5, DIO3, DLK1, DOC2B, DPYSL3, ECE1, EDF1, EGR1, EIF3C, EIF4A1, EIF4G1, EPAS1, EPCAM, ERLN, ERO1B, ESYT1, FADS2, FAM241B, FAM3C, FAM47B, FAM86B1, FAM90A1, FANCB, FASN, FBRS, FGF21, FLT3, FSTL5, G3BP1, GADD45G, GJD2, GNRH1, GPR141, GPSM1, GRIA4, GTF2IRD2B, H2BC8, H4C2, HAP1, HDAC5, HDLBP, HHATL, HLA-E, HM13, HMGCLL1, HMGN2, HNRNPA0, HNRNPAB, HNRNPCL4, HSP90AA1, HSPA5, HYOU1, IER3, IFITM1, IGFBP4, IL4I1, INS, ITGA11, JUND, KANK3, KCNJ9, KCNK4, KCNMA1, KLF2, KMT2B, KRT28, LAT2, LGALS3BP, LRRTM3, MAFB, MAN1A1, MAPKBP1, MAT2A, MAZ, MBD2, MDH2, MDK, METTL21A, MFSD6L, MIB2, MID1IP1, MLXIPL, MORF4L2, MRPL10, MRPL51, MT1F, MXRA7, MYL6B, MYLK4, NANOS3, NBPF15, NFASC, NFIC, NFIX, NIBAN2, NISCH, NKX6-3, NLGN1, NOMO3, NPB, NSMF, NUP133, OR7A10, PA2G4, PACRGL, PARP14, PCSK1N, PDE4C, PDIA2, PDIA4, PDIA6, PDZD2, PEBP1, PEG10, PGGHG, PHF1, PILRB, PLCH2, PLOD3, PLPPR1, PLXNA3, PM20D1, PNLIPRP3, PNMA2, POLR2L, PPDPF, PPIB, PPP2CA, PRDX5, PRR20A, PRR23D2, PSMA4, PSMB1, PSMD2, PTBP1, PTGES3, PTPN5, PTPRN, RAD23B, RASL10A, RBM6, RGS16, RPL18, RPL21, RPN1, RPRD1B, RUVBL2, S100A6, SARAF, SCAP, SCG5, SCOC, SDC2, SLC22A17, SLC25A25, SLC25A47, SLC26A11, SLC29A4, SLC39A5, SLC49A3, SLC4A2, SLC4A4, SLC8A1, SLC9C1, SMIM7, SNRNP70, SPANXA1, SPARCL1, SPATA2L, SPATA6L, SPC25, SPINT2, SRRM2, SRSF6, SSR4, SST, ST3GAL2, STBD1, STT3A, SYCN, TAL1, TAMALIN, TAS2R43, TET3, TFF3, TGFB1, TGFBR3, TMED6, TMX4, TNFRSF14, TRAF3IP3, TRIM49D2, TRIM9, TTC33, TUT1, TYK2, UCHL1, UGT8, UQCRC1, USP17L7, VEGFA, VPS37D, VWA5B2, VWF, WDR13, WDR6, WFS1, WLS, WWC1, YBX3, YWHAB, ZNF346, ZNF395, ZNF771
